Paper: PMC3729731
Source: Rummagene, which extracts columns of genes from supplementary tables. Genes are given as human symbols even where the study used another organism, and not in the table's order.

Column: v1.xml-Table_3-Gene
Genes (9): CYBA, C1QC, C8G, CYP1B1, BCL2L1, ACAD11, BCL6, CCL2, CTLA4

Column: v1.xml-Table_3-Gene_1
Genes (10): ERCC2, LMO2, ICAM2, HES7, IL10, LEPR, ERCC5, DHX33, HSPA6, IL6

Column: v1.xml-Table_3-Gene_2
Genes (10): TWF2, SHMT1, SLC19A1, ZP1, NAT2, SENP3, TCN1, SOCS1, MLH1, MEFV

Column: v1.xml-Table_4-Gene
Genes (30): ERCC5, SENP3, IL10, C1QC, CYBA, SOCS1, ACAD11, MLH1, BCL2L1, C8G, HSPA6, ERCC2, IL6, SHMT1, CTLA4, HES7, ICAM2, ZP1, DHX33, LMO2, SLC19A1, BCL6, NAT2, CCL2, ALOX12, TWF2, LEPR, TCN1, CYP1B1, MEFV
